Source: Rummagene, which extracts columns of genes from supplementary tables. Genes are given as human symbols even where the study used another organism, and not in the table's order.

Genes (41): CAT, PIK3CG, ACHE, SERPINE1, PTGS1, PPARG, SOD1, BAX, VEGFA, FASN, SERPIND1, CRP, AR, CYP1A1, LYZ, DDIT3, MMP9, AHR, CETP, LPL, CD40LG, MPO, HMGCR, FABP1, PTGS2, AKR1B1, ADRB2, ESR1, PPARA, TGFB1, HIF1A, SOAT1, PLG, F7, GCG, PON1, IL10, AKT1, PTEN, NR3C2, SELP
Column: cimb-45-00086.nxml--Unnamed_0
Caption: peroxisome proliferator-activated receptor γ (PPARγ), and prostaglandin-endoperoxide synthase 2 (PTGS2) act as important targets (**Table 2**)  Network parameters analyzed from the total PPI networkAKT1PPARGPTGS2CATVEGFAPPARACRPIL10SERPINE1MMP9HIF1APLGESR1PTENMPOTGFB1SELPFASNPON1LPLCD40LGARGCGAHRSOD1HMGCRDDIT3CYP1A1BAXPTGS1AKR1B1FABP1CETPF7PIK3CGACHEADRB2NR3C2SERPIND1LYZSOAT1

Paper: PMC9955970
